Paper: PMC5905669
Gene lists read by software from the paper's tables and supplementary files (Rummagene). Names were converted to human gene symbols, whatever the organism studied; row order is not kept.

Column: NIHMS76345-supplement-Supplementary_table_4.xlsx-Top_co-expr_QTL_per_interaction-eQTL_gene; NIHMS76345-supplement-Supplementary_table_4.xlsx-Top_co-expr_QTL_per_interaction-eQTL_symbol
Caption: of 0.10 (P-value = 4.72x10-7), we identified significant co-expression QTLs for three eQTL genes (**Suppl. Table 4**)
Genes (90): HLA-A, TBCA, RPS10, RNASET2, MIX23, RPS8, RPL28, VCL, MTERF4, VAMP4, NDUFA3, SMDT1, SVIP, MGAT4B, SPNS1, PRPF6, COMMD6, PSMD13, SIRAL2, GCC2, NT5C3B, EXOC3, MT1E, ZNG1A, RPS5, LYRM4, GSTM3, CBLB, PILRB, PPDPF, HLA-C, TSLIG3B, CHPT1, HLA-B, CENPK, PWWP2A, FKBP11, ETS1, SRSF10, ELP5, NSA2, DNAJC16, RPS23, RPS26, PHLDB3, EIF5A, RPL8, FBLN5, HOXB2, PASK, PARK7, EEF1AKMT2, C6orf62, ADCY7, ZNF414, PKIA, RIC8A, CCSER2, CCT3, DYNLT1, FNBP4, PNRC2, NMT2, ERAP2, DDX39B, SH3YL1, RPS9, MZT2A, BORCS7, SNRPD2, COX7A2L, BTN3A2, RPL36AL, EIF2A, ZNF302, PPA1, ZC3HAV1, IL21R, CBR3, TBCD, DNAJC15, RPS17, PRMT2, MPZL3, XRRA1, BRD7, CDC42, PPWD1, PRR4, TIMM10

Column: NIHMS76345-supplement-Supplementary_table_4.xlsx-Top_co-expr_QTL_per_interaction-interaction_gene
Caption: of 0.10 (P-value = 4.72x10-7), we identified significant co-expression QTLs for three eQTL genes (**Suppl. Table 4**)
Genes (98): ARL3, BMP2K, RNMT, PGAM1, FTH1, POR, NGLY1, RNF125, MMS22L, GNPTAB, IFT57, RTRAF, RHOQ, MRPL12, CREM, TFCP2, BCAP29, BCL2, MRPL10, YPEL5, PRPF38B, TRPM7, NIT1, EIF3B, FAM53B, SMC3, MLYCD, ICE1, XPO6, ITPRID2, EDC3, UFC1, RILPL2, RPS3A, DTX3, RFXAP, DDX24, BTBD1, SERF2, MARCHF6, EIF6, PJA1, MARK4, GIMAP6, TIMCC, CSRNP1, SUMF2, LRRC75A, DNAJB2, MARS1, MTHFS, EIF3I, SNX5, INTS5, EIF5AL1, RPS6, ARPC2, SLC38A2, PPP6C, COXFA4L3, OGFOD2, AKTIP, GZMB, HLA-C, CRIPT, SPRING1, GZF1, VMA12, CRBN, POLR1H, ANK3, GPATCH4, SAV1, TMEM209, PLOD3, ZNF649, MAML2, C9orf72, ZNF740, UGP2, ZNF3, MT2A, VPS53, RPL21, DAPK3, SUPT4H1, MIER1, HDAC1, STEEP1, C12orf57, OXR1, ANKIB1, TRIAP1, TNFAIP3, STX7, ATP1B3, KLHDC1, TMSB4X

Column: NIHMS76345-supplement-Supplementary_table_4.xlsx-Top_co-expr_QTL_per_interaction-interaction_symbol
Caption: of 0.10 (P-value = 4.72x10-7), we identified significant co-expression QTLs for three eQTL genes (**Suppl. Table 4**)
Genes (97): TRPM7, DAPK3, EIF5AL1, MT2A, ANK3, EIF3I, FAM53B, INTS5, TRIAP1, BCAP29, ZNF649, RHOQ, STX7, GNPTAB, RNMT, ATP1B3, MARCHF6, STEEP1, ICE1, MRPL12, C12orf57, TMEM209, TIMCC, EIF3B, MIER1, POR, MARK4, PPP6C, RNF125, GZF1, POLR1H, DTX3, RTRAF, IFT57, GZMB, MMS22L, SAV1, NIT1, RILPL2, TMSB4X, HDAC1, BTBD1, SMC3, ZNF3, ANKIB1, CREM, EDC3, DNAJB2, KLHDC1, BMP2K, CRBN, SNX5, MAML2, RPS3A, CRIPT, MTHFS, TNFAIP3, GPATCH4, SUMF2, TFCP2, C9orf72, SPRING1, OGFOD2, PJA1, NGLY1, LRRC75A, GIMAP6, DDX24, HLA-C, MRPL10, MLYCD, COXFA4L3, OXR1, ARPC2, BCL2, ZNF740, UFC1, ITPRID2, SERF2, SLC38A2, EIF6, UGP2, VMA12, SUPT4H1, ARL3, RFXAP, PGAM1, RPL21, YPEL5, AKTIP, PRPF38B, FTH1, CSRNP1, RPS6, VPS53, PLOD3, XPO6

Column: NIHMS76345-supplement-Supplementary_table_4.xlsx-Significant_co-expr_QTLs-Unnamed_3
Caption: of 0.10 (P-value = 4.72x10-7), we identified significant co-expression QTLs for three eQTL genes (**Suppl. Table 4**)
Genes (104): RPL15, RPL21, RPL8, RPS12, ITGB1, CRIP1, RPS5, TGFB1, CREM, HLA-A, RPL13A, CXCR4, HLA-B, EEF1D, RPS8, RPS27, RPL10A, SRSF2, RPL29, RPL26, NOP53, RPS15A, RPL17, RPS28, EEF1A1, RPL19, ANXA1, LMNA, POLR2L, RPL38, RPL31, ARPC2, RPS2, RPS14, SH3BGRL3, UBC, DYNLL1, RPL34, TMSB4X, TPM4, RPL22, RPL11, RPL23, RPS18, RPL18, RPS7, MAF, EIF1, GAPDH, RPS15, B2M, RPL35, RACK1, PFN1, RPL10, TXN, FAM177A1, RPL3, RPL27, RPS10, RPL36, HLA-C, RILPL2, RPS27A, ACTB, RPS21, RPL7, EEF1B2, RPL12, OAZ1, RPL30, CALM2, RPS3A, RPS9, RPL13, NACA, RPL14, RPS29, RPL23A, RPL27A, RPS4X, RPS6, SRGN, RPS20, OGDH, RPL35A, ANXA2, H3-3B, FTH1, RPL32, RPL18A, RPS25, RPS13, SAMSN1, RPS23, RPL41, RPL9, JUND, RPL5, EIF3E, MYL6, RPS3, S100A11, RPLP2

Column: NIHMS76345-supplement-Supplementary_table_4.xlsx-Significant_co-expr_QTLs-Unnamed_4
Caption: of 0.10 (P-value = 4.72x10-7), we identified significant co-expression QTLs for three eQTL genes (**Suppl. Table 4**)
Genes (105): EEF1D, ANXA2, MT-CO1, DYNLL1, RPL18, FTH1, RPL13, SRGN, RPL5, UBC, RPS15, RPS3A, RPS28, CALM2, EEF1B2, OAZ1, ANXA1, SAMSN1, NOP53, EEF1A1, ITGB1, RPL31, RPL7, ACTB, RPS5, TPM4, H3-3B, RPS10, RPL41, RPL17, RPS25, RPL35A, HLA-A, RPL14, RPS9, RPL11, JUND, RPS27, RPL3, RACK1, SH3BGRL3, RPS15A, S100A11, RPL30, RPS12, RPL26, RPS8, RPL10A, RPL32, POLR2L, FAM177A1, RPLP2, RPL23A, EIF3E, RPS21, RPL36, CREM, CXCR4, MYL6, RPL9, HLA-C, TGFB1, RPS3, RPS13, HLA-B, RPS4X, RPL27, NACA, CRIP1, RPS7, MAF, RPL8, OGDH, RPL27A, SRSF2, RPS20, RPL15, PFN1, RILPL2, TXN, RPS2, TMSB4X, RPS29, LMNA, RPL18A, ARPC2, RPL13A, RPL23, RPL29, EIF1, RPL35, RPL21, RPL38, RPS18, RPL12, RPS23, B2M, RPS6, RPL19, RPS14, GAPDH, RPL34, RPL22, RPL10, RPS27A

Column: NIHMS76345-supplement-Supplementary_table_1.xlsx-RNA-seq_BIOS-Gene
Caption: 0.05 that were previously reported in the DeepSAGE15 and RNA-seq11 study, respectively (Fig. 1a, **Suppl. Table 1**)
Genes (266): ZNF266, IQCB1, ACOT4, NDUFA3, TMEM79, YIPF5, STOX1, TRIM13, FMN1, GORAB, DESI1, EBLN2, IFITM3, MPC1, TSLIG3B, NLRP2, MS4A1, RPL28, BTN3A2, MORC3, ABRACL, COMMD6, S100B, MGMT, PAFAH1B2, GBP7, BTBD9, BRD7, ATP23, ANAPC13, P4HA3, CBR3, TSPAN3, TMEM176A, POLR1D, SYS1, COLGALT2, CCDC167, CSNK2A2, MCC, VPS29, NUP107, TSGA10, ZNF501, ZNF592, CHCHD2, RBMS2, RAB34, CBLN3, LIG4, PHLDB3, CPA5, MYCBPAP, TIMM10, PRELID1, ORMDL3, G0S2, PRMT6, EBPL, AHI1, PPA1, PLCH2, CACUL1, ZP3, LDHC, MYOM2, S100PBP, USP6NL, DDX11, COL18A1, EPSTI1, RNASET2, GBP3, KRT1, NDUFS5, SPRYD4, GSTM3, QPCTL, SULF2, PILRB, NDUFA12, NT5C3B, ZNF100, PRPF6, AFG2B, PTER, WDR18, BRCA2, UBALD2, FCRL3, SLC14A1, WDR25, PLGLB1, LRRC37A2, METTL18, RPS26, NAXE, ZFP57, ST6GALNAC1, MPZL3, FBXO3, MRPL42, HSD17B12, KLHDC4, VAMP4, BKGD, SLC22A5, LGALS2, MED16, PPIL3, EEF1AKMT2, PRMT2, DIS3L, PKIA, SLC4A2, PTGIR, EIF2A, PWWP2A, TBCA, KLHDC9, TBCD, NPIPB2, GCC2, SPSB2, DISC1, XRRA1, PGGHG, SYNGR1, CDK10, TOMM7, TRNAU1AP, PCM1, LIAT1, HSPBAP1, TANC2, SESTD1, POP5, SLC35F3, COX7A2L, SAAL1, ASNSD1, SMDT1, EFHB, RPL36AL, LCLAT1, PSMD13, PPA2, ACYP2, FNBP4, DNAJC15, NUAK2, CENPK, CCSER2, NMT2, TNNT1, ABCG2, MPZL2, COPB1, ABHD10, SGF29, ZNF302, NBPF3, SPATA20, SLC12A7, H6PD, MARCHF2, DDRGK1, FN3KRP, CASP7, ZDHHC4, EIF5A, CLEC12A, SETD9, ERAP2, NQO2, CRYZ, MDGA1, AKTIP, C14orf132, ZNF773, XCL1, ADARB2, LRRC61, RPS9, HNRNPUL1, SIRAL2, JAKMIP1, PARK7, SH3YL1, ME3, SNRPD2, SPATC1L, ZNF880, PSMB1, PPM1M, CDK5R1, MGST3, C20orf204, CPNE1, KDELR2, TUFM, SELENOW, LPO, SKAP2, ARL14EP, NAPRT, EIF3G, GRK4, EDN3, PHACTR4, SRSF10, PRR4, ZC3HAV1, NME4, TMEM50B, ERICH1, PGGT1B, DIP2A, SLC5A6, ACER1, DYNLT1, SLC25A1, RPL8, PSPH, MORN3, XBP1, CDC42, VCL, LYRM4, CHPT1, BEGAIN, ZNF708, MTHFS, NUP43, DHX32, NELFCD, SLC2A14, MEAF6, PASK, CLN8, PPIE, NSA2, FBLN5, RIC8A, IAH1, ADCY7, SPATA9, FIGNL1, BORCS7, GLTP, ZNF749, MTERF4, CCT3, NAAA, HOXB2, SYNM, PSD4, PPDPF, CTSK, CERK, DEAF1, MZT2A, MYH11, CIAO3, TMEM176B, SCGB3A1

Column: NIHMS76345-supplement-Supplementary_table_1.xlsx-RNA-seq_BIOS-Symbol
Caption: 0.05 that were previously reported in the DeepSAGE15 and RNA-seq11 study, respectively (Fig. 1a, **Suppl. Table 1**)
Genes (267): NUP43, ZP3, LRRC61, MORN3, DYNLT1, PPIL3, GLTP, KRT1, MRPL42, S100B, BKGD, LILRA3, SPATA20, MPZL3, SESTD1, BTN3A2, EEF1AKMT2, TSPAN3, SMDT1, BEGAIN, MYH11, CCDC167, FBLN5, PPA2, DDX11, DIS3L, MYCBPAP, ZNF749, TMEM50B, TANC2, ACYP2, RPL8, PGGHG, CHCHD2, GCC2, TRIM13, NSA2, EPSTI1, ORMDL3, FCRL3, GORAB, RAB34, CACUL1, LIAT1, PKIA, CLN8, PRELID1, IQCB1, AFG2B, ADCY7, MPC1, MCC, CRYZ, AKTIP, CDK10, ANAPC13, KDELR2, C20orf204, KLHDC4, MEAF6, LPO, MGST3, CLEC12A, MARCHF2, KLHDC9, GBP3, DESI1, ERAP2, PHLDB3, RPL28, SYS1, PAFAH1B2, PSD4, SLC14A1, NDUFS5, ZFP57, ARL14EP, TIMM10, CCDC163, RPL36AL, HNRNPUL1, SLC12A7, COX7A2L, VCL, CHPT1, PPM1M, EBPL, POLR1D, JAKMIP1, GRK4, PRR4, EBLN2, COMMD6, CSNK2A2, CENPK, P4HA3, ZDHHC4, BORCS7, CIAO3, VPS29, ERICH1, GSTM3, C14orf132, NME4, XCL1, MORC3, TMEM79, FBXO3, ABHD10, DISC1, LIG4, TBCA, PRMT6, SNRPD2, ADARB2, TUFM, HOXB2, SAAL1, ST6GALNAC1, COPB1, PPA1, SLC4A2, NAXE, WDR18, PSPH, MYOM2, SPSB2, METTL18, G0S2, PWWP2A, ACOT4, SLC5A6, CASP7, COLGALT2, CBR3, PCM1, LCLAT1, NBPF3, ZNF708, NMT2, DIP2A, ABRACL, GBP7, SULF2, ABCG2, ZNF592, NDUFA12, CCT3, NUP107, RPS9, YIPF5, LGALS2, STOX1, NT5C3B, MPZL2, MDGA1, SCGB3A1, MGMT, QPCTL, PRPF6, BRCA2, IAH1, TBCD, RBMS2, DEAF1, H6PD, SLC2A14, ZNF302, AHI1, ZNF880, UBALD2, TMEM176B, USP6NL, SLC22A5, RPS26, XBP1, SPATC1L, TOMM7, PPIE, ZC3HAV1, FNBP4, RNASET2, SIRAL2, PTGIR, LYRM4, PLCH2, ME3, TSGA10, IFITM3, PTER, SRSF10, FN3KRP, CDK5R1, PASK, MZT2A, CCSER2, NAAA, PRMT2, EDN3, HSPBAP1, NQO2, POP5, CDC42, SKAP2, BRD7, NUAK2, SH3YL1, ASNSD1, FMN1, TMEM176A, EIF3G, CPA5, ACER1, TSLIG3B, SPRYD4, ZNF501, PARK7, SYNGR1, RIC8A, MTHFS, DHX32, NELFCD, EIF2A, MS4A1, PLGLB1, XRRA1, SLC35F3, PHACTR4, ATP23, EFHB, FIGNL1, TRNAU1AP, TNNT1, SETD9, VAMP4, HSD17B12, LDHC, NDUFA3, SPATA9, NLRP2, WDR25, PPDPF, PILRB, CERK, DNAJC15, MTERF4, SLC25A1, SGF29, PSMD13, CBLN3, CPNE1, SELENOW, S100PBP, NAPRT, ZNF773, PSMB1, DDRGK1, EIF5A, BTBD9, CTSK, COL18A1, ZNF100, LRRC37A2, SYNM, MED16, PGGT1B, ZNF266

Column: NIHMS76345-supplement-Supplementary_table_1.xlsx-DeepSAGE-Gene
Caption: 0.05 that were previously reported in the DeepSAGE15 and RNA-seq11 study, respectively (Fig. 1a, **Suppl. Table 1**)
Genes (45): COL18A1, DIP2A, TMEM176B, NME4, CLEC12A, XRRA1, PSD4, FBXO9, SIRAL2, MYOM2, PIP4K2A, EIF2AK1, CPNE1, MRPL21, IGFLR1, DHX32, VPS29, ZP3, RNASET2, HMBOX1, KRT1, LGALS2, DDX11, CDK5R1, ZNF592, SPNS1, FBLN5, NTSR1, ERAP2, C3AR1, CENPK, BTN3A2, TYW2, PASK, MYH11, CCDC167, DNAJC15, SH3YL1, IGFBP7, PILRB, SLC12A7, NSG1, ZNF83, ZNF266, U2AF1L4

Column: NIHMS76345-supplement-Supplementary_table_1.xlsx-DeepSAGE-Symbol
Caption: 0.05 that were previously reported in the DeepSAGE15 and RNA-seq11 study, respectively (Fig. 1a, **Suppl. Table 1**)
Genes (46): ZNF592, RNASET2, BTN3A2, NSG1, EIF2AK1, CDK5R1, PIP4K2A, CLEC12A, SLC12A7, KRT1, CCDC167, PASK, CENPK, TMEM176B, SPNS1, ZNF266, DNAJC15, IGFLR1, LGALS2, DHX32, HMBOX1, DIP2A, PSD4, TYW2, DDX11, FBXO9, ZP3, SIRAL2, NME4, NTSR1, PILRB, CPNE1, U2AF1L4, LILRA3, VPS29, ERAP2, C3AR1, ZNF83, IGFBP7, COL18A1, XRRA1, MYH11, SH3YL1, MYOM2, FBLN5, MRPL21

Column: NIHMS76345-supplement-Supplementary_table_3.xlsx-eqtls_not_in_bios_pbmc-Unnamed_1; NIHMS76345-supplement-Supplementary_table_3.xlsx-eqtls_not_in_bios_pbmc-Unnamed_2
Caption: T cells and CD14+ monocytes17 or Kasela et al. (CD4+ and CD8+ T cells)6 (**Suppl. Table 3**)
Genes (13): RPS8, EPS8L2, IL21R, FKBP11, CKB, PLCH2, COMMD6, KNTC1, ZNF414, TSPAN13, SOCS1, CBLB, CCDC175

Column: NIHMS76345-supplement-Supplementary_table_2.xlsx-eQTL_table-Unnamed_1
Caption: unique cis-eQTL genes were only detected in specific cell types (i.e. ‘cell type-dependent’ eQTLs, **Suppl. Table 2**)
Genes (227): CTSC, ADCY7, YIPF5, HLA-B, C6orf62, ZNG1B, RPS5, EPS8L2, RPS10, NQO2, ZNF302, SPSB1, NDUFS5, LRRC61, ARFGAP2, UBE4B, PRPF6, GSDME, DNAJC16, VCL, GORAB, PHACTR4, NDUFA12, DDX11, NT5C3B, MGST2, SLC16A4, CYS1, CDK5R1, RPS17, HLA-DQB1, SYNGR1, CASP7, CBR3, KIAA0513, SLC5A6, GSTM3, C20orf204, CHPT1, NOP53, EXOC3, NDUFA9, BCAS4, PHLDB3, ACAT1, XRRA1, MZT2A, IL21R, TMEM176A, RNF168, HLA-DQA1, MAFF, TSLIG3B, ORMDL3, BORCS7, ARRB1, HLA-DQA2, HNRNPUL1, CCSER2, SYS1, TMEM176B, POLR1D, CLEC12A, PCM1, PASK, CPA5, MYCBPAP, NDUFA3, CRYZ, COMMD6, PRR4, NLRP2, ELP5, FOLR3, MYOM2, MAST3, METTL18, TIMM10, ZNF414, TSPAN13, RPS8, BEGAIN, CDC42, CCDC175, TSPAN3, GBP7, SPATA9, SNRPD2, FNBP4, DYNLT1, MTERF4, CCT3, RPS26, AMDHD1, DIP2A, MATK, PPA1, SGF29, TRIM13, RPL36AL, ARL14EP, EEF1AKMT2, EIF5A, SPATA20, FCRL3, MPZL3, PRMT2, DDX39B, STOX1, LYZ, SIRAL2, HLA-DRB5, CBLB, CCT8, HLA-G, GBP3, TSGA10, HLA-C, MARCHF2, UPK3BL1, SYNM, S1PR4, SLFN5, TBCD, FKBP11, HSPBAP1, MYH11, PLCH2, RNASET2, BTN3A2, RPN2, ZC3HAV1, LIAT1, COA1, BRD7, P4HA3, DNAJC15, SOCS1, TRIM23, TMEM50B, ZP3, NMT2, MIX23, SULF2, FBLN5, ESR2, CA6, TBCA, SPNS1, SETD9, GCC2, PILRB, NSA2, DYNLL2, YBEY, MS4A7, SCGB3A1, LYRM4, ATP23, COX8A, KRT1, RSRP1, SMDT1, SLC25A37, ZNF749, FAM184B, POMZP3, SH3YL1, IGFLR1, MT1E, MGAT4B, TRAPPC4, PWWP2A, DIXDC1, RPL28, SLC12A7, RPS9, ZNF100, PPDPF, NR2F6, CENPK, CKB, SVIP, PARK7, NBPF3, PKIA, HLA-A, LPIN1, TUFM, TECR, COX7A2L, SPATC1L, HOXB2, PSMD13, SLC2A14, RIC8A, CSNK2A2, NME4, SPRYD4, VAMP4, SESTD1, SRSF10, PNRC2, EIF2A, CPNE1, NAPRT, SPSB2, LAMB1, STEAP3, ZNF880, LEPROT, COL18A1, LGALS2, CXCL16, RPL8, EPC1, GLTP, NSG1, ZNG1A, PPIL3, ETS1, RPS23, THEMIS2, PPWD1, PPIE, KNTC1, ERAP2

Column: NIHMS76345-supplement-Supplementary_table_2.xlsx-eQTL_table-Unnamed_2
Caption: unique cis-eQTL genes were only detected in specific cell types (i.e. ‘cell type-dependent’ eQTLs, **Suppl. Table 2**)
Genes (232): SLC12A7, COL18A1, HSPBAP1, TSPAN3, PSMD13, NDUFA9, RPS26, S1PR4, TRAPPC4, ZNG1B, ZNF100, TRIM13, LRRC61, UBE4B, CRYZ, DDX11, NBPF3, KNTC1, MT1E, ZNF302, MZT2A, MYCBPAP, MTERF4, RPS5, RPS17, GSDME, RPN2, TUFM, HLA-A, TBCD, CASP7, FBLN5, NDUFS5, EPS8L2, ARL14EP, TRIM23, SLC25A37, SGF29, CCT8, ZNF414, CBLB, POLR1D, NR2F6, SLC2A14, SPSB1, ZNF880, SVIP, ACAT1, SOCS1, PRPF6, COMMD6, CPA5, METTL18, PASK, GLTP, CCDC175, FAM184B, DDTL, MGST2, NAPRT, EPC1, RNF168, PPDPF, DNAJC16, RPS8, PHACTR4, MAFF, SLFN5, SNRPD2, MAST3, DIXDC1, DNAJC15, MARCHF2, GSTM3, SCGB3A1, LIAT1, DYNLL2, HLA-B, YBEY, SH3YL1, CA6, ERAP2, P4HA3, IGFLR1, LGALS2, ARRB1, EXOC3, XRRA1, NSA2, EEF1AKMT2, CLEC12A, SYNM, RPS10, CPNE1, HLA-DQB1, SLC16A4, ZP3, PHLDB3, CSNK2A2, RNASET2, C20orf204, SPSB2, MIX23, ADCY7, HLA-C, CDK5R1, SLC5A6, PWWP2A, ELP5, CHPT1, RSRP1, RPS9, ARFGAP2, PNRC2, MPZL3, CBR3, HLA-DRB5, CCT3, NOP53, STOX1, CTSC, PILRB, PLCH2, FOLR3, TSPAN13, PPIL3, PARK7, TECR, PPWD1, VCL, GBP3, MS4A7, SESTD1, TMEM176B, CXCL16, MATK, ZNG1A, COX8A, STEAP3, ZC3HAV1, HLA-G, PCM1, LAMB1, NT5C3B, PRR4, ESR2, NDUFA12, SRSF10, ATP23, EIF5A, LPIN1, PRMT2, SPNS1, PPIE, NDUFA3, GBP7, CCSER2, COA1, FNBP4, RPL28, DYNLT1, IKBKE, SIRAL2, BRD7, SPATA9, VAMP4, RPL36AL, C6orf62, GORAB, POMZP3, TSGA10, RPS23, CCDC163, FKBP11, BORCS7, CYS1, SMDT1, TIMM10, KRT1, TSLIG3B, SPRYD4, CDC42, BCAS4, HLA-DQA2, ZNF749, MYOM2, THEMIS2, PKIA, SULF2, SYNGR1, YIPF5, NSG1, DDX39B, CKB, SYS1, TBCA, DIP2A, KIAA0513, EIF2A, AMDHD1, NMT2, MYH11, ORMDL3, GCC2, TMEM176A, LYRM4, COX7A2L, GSTT1, HLA-DQA1, NME4, LYZ, SLC35E2B, NQO2, LEPROT, CENPK, SETD9, PPA1, SPATA20, BTN3A2, HNRNPUL1, MGAT4B, SPATC1L, UPK3BL1, TMEM50B, BEGAIN, RPL8, HOXB2, NLRP2, IL21R, ETS1, FCRL3, RIC8A
